Paper: PMC7050108 (part 1 of 2)
Source: Rummagene, which extracts columns of genes from supplementary tables. Genes are given as human symbols even where the study used another organism, and not in the table's order.

Column: 157378_0_supp_434657_q1jjwj.xlsx-M16_SN-Gene_names
Caption: Supplementary Table S7
Genes (1111): A2M, AARS1, ABCF1, ABHD14B, ABRACL, ACADVL, ACAN, ACBD3, ACLY, ACO1, ACO2, ACOT13, ACOT7, ACP1, ACSL3, ACTB, ACTC1, ACTG1, ACTN1, ACTN2, ACTN4, ACTR1B, ACTR2, ACTR3, ADAM10, ADAM9, ADAMTS1, ADGRG1, ADH5, ADK, ADM, ADRM1, ADSL, ADSS2, AEBP1, AGRN, AHCY, AHNAK, AIFM1, AIMP1, AIMP2, AIP, AK1, AK2, AKAP12, AKR1A1, AKR1B1, ALDH18A1, ALDH1A1, ALDH1A3, ALDH7A1, ALDH9A1, ALDOA, ALDOC, ALYREF, ANKFY1, ANP32A, ANP32B, ANP32E, ANXA1, ANXA2, ANXA4, ANXA5, ANXA6, ANXA7, AP2B1, APEH, APEX1, APLP2, APMAP, APOB, APOD, APOE, APP, APRT, ARCN1, ARF3, ARF4, ARG1, ARHGAP1, ARHGDIA, ARPC1B, ARPC2, ARPC3, ARPC4, ARPC5, ASAH1, ASNS, ATAD3C, ATIC, ATOX1, ATP1A1, ATP1B3, ATP4A, ATP5F1A, ATP5F1B, ATP5F1C, ATP5MF, ATP6AP1, ATP6AP2, ATP6V1A, ATP6V1B2, ATP6V1C1, ATP6V1E1, ATP6V1G1, ATRN, ATXN10, AXL, AZGP1, B3GNT7, B4GAT1, BANF1, BCAP31, BCHE, BGN, BLMH, BLVRA, BLVRB, BOLA2, BPNT1, BRIX1, BSG, BZW1, BZW2, C1QBP, C1R, C1S, C3, C4A, C7, CACYBP, CAD, CALD1, CALML3, CALML5, CALR, CALU, CAND1, CANX, CAP1, CAPNS1, CAPRIN1, CAPZA1, CAPZA2, CAPZB, CARS1, CASP14, CAST, CAT, CBFB, CBR1, CBR3, CBX3, CCN2, CCT2, CCT3, CCT4, CCT5, CCT6A, CCT7, CCT8, CD109, CD276, CD44, CD59, CD74, CD81, CD9, CDC37, CDC42, CDH2, CDH6, CDK1, CDK2, CDK5, CDSN, CDV3, CEMIP, CEMIP2, CFI, CFL1, CFL2, CHGB, CHORDC1, CKAP4, CKB, CLEC11A, CLIC1, CLIC4, CLSTN1, CLTC, CLU, CLUH, CMPK1, CNDP2, CNP, CNPY2, COCH, COL12A1, COL15A1, COL18A1, COL19A1, COL1A2, COL22A1, COL2A1, COL4A2, COL5A2, COL5A3, COL6A1, COLGALT1, COPA, COPB1, COPB2, COPG1, COPS3, COPS4, CORO1B, CORO1C, COTL1, COX4I1, CPA4, CPNE1, CPOX, CPPED1, CPQ, CPVL, CPXM2, CRIM1, CRKL, CRTAP, CRYAB, CS, CSE1L, CSPG4, CSRP1, CST1, CST2, CST3, CSTA, CSTB, CTHRC1, CTNNA1, CTNNB1, CTNND1, CTSA, CTSB, CTSC, CTSD, CTSH, CTSK, CTSL, CTSZ, CTTN, CUTA, CXCL1, CXCL2, CYCS, CYGB, CYRIB, DAG1, DARS1, DBI, DBNL, DCD, DDB1, DDOST, DDT, DDX1, DDX17, DDX39B, DDX3X, DDX5, DDX6, DHX15, DHX9, DKK3, DLD, DLST, DNAJA1, DNAJB1, DNAJB11, DNM1L, DPP3, DPP7, DPYSL2, DRG1, DSC1, DSG1, DSP, DSTN, DUT, DYNC1H1, DYNC1I2, DYNLL1, DYNLRB1, ECM1, EEF1B2, EEF1D, EEF1E1, EEF1G, EEF2, EFEMP1, EFHD2, EFNA1, EFTUD2, EIF1, EIF2A, EIF2S1, EIF2S2, EIF2S3, EIF3A, EIF3B, EIF3C, EIF3E, EIF3F, EIF3H, EIF3I, EIF3J, EIF3K, EIF3L, EIF3M, EIF4A1, EIF4A3, EIF4B, EIF4G1, EIF4H, EIF5, EIF5A, EIF5B, EIF6, ELAVL1, ELOB, ELOC, EMILIN1, EML2, ENO1, ENO2, ENOPH1, ENPP2, EPB41L2, EPDR1, EPPK1, ERP29, ERP44, ESD, ETFB, EZR, FABP5, FAH, FAM20C, FAM3C, FARSA, FARSB, FASN, FBL, FBLN2, FBN1, FEN1, FH, FKBP10, FKBP1A, FKBP4, FLII, FLNA, FLNB, FLRT3, FLT1, FN1, FSCN1, FST, FSTL1, FTH1, FUBP1, FUCA2, FUS, FXR1, G3BP1, G3BP2, G6PD, GAGE2D, GAGE6, GALE, GALNT2, GANAB, GAPDH, GART, GBA1, GBE1, GDF15, GDI1, GDI2, GFPT1, GFUS, GGCT, GGH, GIPC1, GLG1, GLO1, GLOD4, GLRX, GLRX3, GLS, GLUD1, GLUL, GM2A, GMFB, GMPPA, GMPPB, GMPR2, GMPS, GNAI2, GNAS, GNB1, GNB2, GNG12, GNPDA1, GNS, GOLM1, GOT1, GOT2, GPC1, GPI, GPNMB, GRB2, GRN, GSDMA, GSN, GSPT1, GSR, GSS, GSTK1, GSTO1, GSTP1, GYG1, H1-4, H1-5, H2AC14, H2AZ2, H2BC13, H2BC26, H4C1, HADHA, HADHB, HAL, HAPLN3, HARS1, HBA1, HDGF, HEXA, HEXB, HINT1, HK1, HMCN1, HMGA1, HMGB1, HMGB4, HNRNPA1, HNRNPA2B1, HNRNPA3, HNRNPAB, HNRNPC, HNRNPD, HNRNPDL, HNRNPF, HNRNPH1, HNRNPH2, HNRNPK, HNRNPL, HNRNPM, HNRNPR, HNRNPU, HPCAL1, HPRT1, HSD17B10, HSD17B4, HSP90AA1, HSP90AB1, HSP90B1, HSPA13, HSPA1B, HSPA1L, HSPA2, HSPA4, HSPA5, HSPA8, HSPA9, HSPB1, HSPD1, HSPE1, HSPG2, HSPH1, HTRA1, HYOU1, ICAM1, IDE, IDH1, IFI16, IGF2BP2, IGF2R, IGFBP2, IGFBP3, IGFBP4, IGFBP5, IGFBP6, IGFBP7, IGSF8, IL1RAP, ILF2, ILF3, IMPA1, IMPDH2, IPO5, IPO7, IQGAP1, ITGA3, ITGA6, ITGAV, ITGB1, ITGB3, ITIH5, ITM2B, JAG1, JCHAIN, JUP, KARS1, KCNH8, KHSRP, KIF23, KIF5B, KPNA2, KPNB1, KPRP, KRT6B, L1CAM, LACRT, LAMA1, LAMA4, LAMB1, LAMB2, LAMC1, LAMP1, LAMP2, LAP3, LARS1, LASP1, LCN1, LCN2, LCP1, LDHA, LDHB, LDLR, LEPR, LGALS1, LGALS3, LGALS3BP, LGALS7, LGMN, LIF, LIMA1, LMAN2, LMNA, LOX, LOXL2, LOXL4, LRPAP1, LRPPRC, LRRC47, LRRC59, LSM3, LTBP3, LTF, LUC7L2, LUM, LYZ, MAGEA4, MAN2B1, MANF, MAP2K1, MAP4, MAPK1, MAPRE1, MAT2A, MAT2B, MATN2, MCAM, MDH1, MDH2, ME1, MELTF, MESD, MET, MFGE8, MIA, MIF, MINPP1, MMP1, MMP14, MMP2, MSN, MTAP, MTHFD1, MTPN, MVP, MYDGF, MYH10, MYH14, MYH9, MYL12A, MYL6, NACA, NAMPT, NAP1L1, NAP1L4, NAPA, NARS1, NASP, NCAM1, NDRG1, NENF, NEO1, NES, NEU1, NGFR, NIBAN2, NID1, NID2, NIT2, NME2, NONO, NPC2, NPEPPS, NPLOC4, NPM1, NPTX1, NPTX2, NQO1, NQO2, NRCAM, NRP1, NRP2, NSFL1C, NT5E, NUCB1, NUCB2, NUCLEOLIN, NUDC, NUDT21, NUDT5, NUTF2, OLA1, OLFML2A, OLFML3, ORM1, OTUB1, OXSR1, P3H1, P4HA1, P4HA2, P4HB, PA2G4, PABPC1, PACSIN2, PAFAH1B1, PAFAH1B2, PAFAH1B3, PAGE5, PAICS, PAM, PARK7, PARP1, PBDC1, PCBP1, PCBP2, PCDH1, PCDH7, PCMT1, PCNA, PCNP, PCOLCE, PCOLCE2, PDAP1, PDCD6, PDCD6IP, PDIA3, PDIA4, PDIA6, PEA15, PEBP1, PEPD, PFAS, PFDN2, PFDN5, PFDN6, PFKM, PFKP, PFN1, PFN2, PGAM1, PGD, PGK1, PGLS, PGM1, PGM2, PGM3, PHB1, PHB2, PHGDH, PI15, PI3, PIP, PIR, PITPNB, PKM, PKP1, PLAT, PLAUR, PLBD2, PLEC, PLIN3, PLOD1, PLOD3, PLS3, PLTP, PMEL, PNP, POF1B, POFUT1, PPA1, PPIA, PPIB, PPID, PPIH, PPM1F, PPM1G, PPME1, PPP1CA, PPP1CB, PPP1CC, PPP2CA, PPP2R1A, PPT1, PRDX1, PRDX2, PRDX3, PRDX4, PRDX5, PRDX6, PREP, PRKAR1A, PRKCSH, PRKDC, PRMT1, PRMT5, PRNP, PROCR, PROS1, PRPF19, PRPS2, PRSS23, PSAP, PSAT1, PSMA1, PSMA2, PSMA3, PSMA4, PSMA5, PSMA6, PSMA7, PSMB1, PSMB2, PSMB3, PSMB5, PSMB6, PSMC1, PSMC2, PSMC3, PSMC4, PSMC5, PSMC6, PSMD1, PSMD11, PSMD12, PSMD13, PSMD14, PSMD2, PSMD3, PSMD4, PSMD8, PSME1, PSME2, PSME3, PSPH, PTBP1, PTGES3, PTPRS, PTPRZ1, PTX3, PVR, PXDN, PXN, PYCARD, PYGB, PYGL, QDPR, QPCT, QSOX1, RAB11A, RAB13, RAB5C, RAB7A, RAC1, RACGAP1, RACK1, RAD23B, RAN, RANBP1, RANGAP1, RAP1A, RAP1B, RARS1, RBBP4, RBBP7, RBM3, RBM8A, RBMX, RCC1, RCC2, RCN1, RCN2, RCN3, RDX, RECQL, RHOA, RHOC, RNASE1, RNH1, RNPEP, ROBO1, ROCK2, RPL10, RPL10A, RPL11, RPL12, RPL13, RPL13A, RPL14, RPL15, RPL17, RPL18, RPL18A, RPL22, RPL23, RPL23A, RPL24, RPL26L1, RPL27, RPL27A, RPL3, RPL30, RPL32, RPL34, RPL35A, RPL36, RPL38, RPL4, RPL5, RPL6, RPL7, RPL7A, RPL8, RPL9, RPLP0, RPLP2, RPN1, RPS10, RPS11, RPS12, RPS13, RPS14, RPS15, RPS15A, RPS16, RPS18, RPS19, RPS2, RPS20, RPS21, RPS24, RPS25, RPS27A, RPS28, RPS3, RPS3A, RPS4X, RPS5, RPS7, RPS8, RPS9, RPSA, RTCB, RTN4, RUVBL1, RUVBL2, S100A11, S100A13, S100A16, S100A4, S100A7, S100A8, S100A9, S100B, SBDS, SBSN, SCGB1D2, SCRN1, SDC4, SDCBP, SDF4, SEC22B, SEC23A, SEMA3B, SEMA5A, SEMA7A, SERBP1, SERPINA3, SERPINA5, SERPINB1, SERPINB12, SERPINB3, SERPINB4, SERPINB5, SERPINB6, SERPINB7, SERPINE2, SERPINF1, SERPINH1, SET, SF3B3, SFN, SFPQ, SFRP1, SH3BGRL, SH3BGRL3, SHMT2, SIRPA, SKP1, SLC16A1, SLC1A4, SLC1A5, SLC25A3, SLC25A5, SLC25A6, SLC26A2, SLC2A1, SLC39A10, SLC3A2, SLC44A1, SLC7A5, SMS, SNAP23, SNCA, SND1, SNRNP200, SNRPB, SNRPD1, SNRPD3, SNRPG, SNX12, SNX3, SOD1, SOD2, SOD3, SORD, SORT1, SPAG9, SPARC, SPOCK1, SPON2, SPP1, SPRR2B, SPTAN1, SPTBN1, SRI, SRM, SRPX, SRSF1, SRSF2, SRSF6, SRSF7, SSB, SSR4, SSRP1, ST13, STAB1, STC1, STIP1, STK24, STMN1, STOM, STRAP, STXBP1, SUB1, SUMF2, SUPT16H, SYNCRIP, TAGLN2, TALDO1, TARS1, TBC1D15, TBCA, TCP1, TES, TF, TFPI2, TFRC, TGFBI, TGM2, TGM3, THBS1, THBS2, TIMP1, TIMP2, TIMP3, TINAGL1, TKT, TLN1, TMED10, TNC, TNFAIP6, TOP2B, TPD52, TPD52L2, TPI1, TPM3, TPM4, TPP1, TPT1, TRA2B, TRIM28, TSN, TTLL12, TUBA1C, TUBA4A, TUBB, TUBB2A, TUBB3, TUBB4B, TUBB6, TUBB8, TUFM, TWF2, TXN, TXNDC12, TXNDC17, TXNDC5, TXNDC9, TXNL1, TXNRD1, TYMP, U2AF2, UACA, UBA1, UBA2, UBA3, UBE2L3, UBE2M, UBE2N, UBE2NL, UBE2V1, UBE2V2, UCHL1, UFD1, UGDH, UGGT1, UGP2, UPP1, USO1, USP14, USP5, UXS1, VARS1, VASP, VAT1, VBP1, VCAN, VCL, VCP, VDAC1, VDAC2, VGF, VIM, VNN2, VPS35, VTA1, VWA1, WARS1, WDR1, XIRP2, XRCC5, XRCC6, YARS1, YBX1, YBX3, YWHAB, YWHAE, YWHAG, YWHAH, YWHAQ, YWHAZ, ZG16B, ZYX

Column: 157378_0_supp_434655_q1jjwj.xlsx-DP_SN-Gene_names
Caption: Supplementary Table S5
Genes (1096): A2M, AARS1, ABCF1, ABHD14B, ABRACL, ACADVL, ACAN, ACBD3, ACLY, ACO1, ACO2, ACOT13, ACOT7, ACP1, ACSL3, ACTB, ACTC1, ACTG1, ACTN1, ACTN2, ACTN4, ACTR2, ACTR3, ADAM10, ADAM9, ADAMTS1, ADGRG1, ADH5, ADK, ADM, ADRM1, ADSL, ADSS2, AEBP1, AGRN, AHCY, AHNAK, AIMP1, AIMP2, AIP, AK1, AK2, AKAP12, AKR1A1, AKR1B1, ALDH18A1, ALDH1A1, ALDH1A3, ALDH3A1, ALDH7A1, ALDH9A1, ALDOA, ALDOC, ALYREF, ANP32A, ANP32B, ANP32E, ANPEP, ANXA1, ANXA2, ANXA4, ANXA5, ANXA6, ANXA7, AP2B1, APEH, APEX1, APLP2, APMAP, APOB, APOD, APOE, APP, APRT, ARCN1, AREG, ARF3, ARF4, ARG1, ARHGAP1, ARHGDIA, ARPC1B, ARPC2, ARPC3, ARPC4, ARPC5, ASAH1, ASNS, ATAD3C, ATIC, ATOX1, ATP1A1, ATP1A4, ATP1B3, ATP4A, ATP5F1A, ATP5F1B, ATP5F1C, ATP6AP1, ATP6AP2, ATP6V1A, ATP6V1B2, ATP6V1C1, ATP6V1G1, ATRN, ATXN10, AXL, AZGP1, B3GNT7, B4GAT1, BANF1, BCAP31, BCHE, BGN, BLMH, BLVRA, BLVRB, BMP2, BOLA2, BPIFB1, BPNT1, BRIX1, BSG, BZW1, BZW2, C1QBP, C1R, C1S, C3, C4A, CACYBP, CAD, CALD1, CALML3, CALML5, CALR, CALU, CAND1, CANX, CAP1, CAPNS1, CAPRIN1, CAPZA1, CAPZA2, CAPZB, CARS1, CASP14, CAST, CAT, CBFB, CBR1, CBX3, CCN2, CCT2, CCT3, CCT4, CCT5, CCT6A, CCT7, CCT8, CD109, CD276, CD44, CD59, CD74, CD81, CD9, CDC37, CDC42, CDH2, CDH6, CDK2, CDK5, CDSN, CDV3, CEACAM1, CEMIP, CEMIP2, CFI, CFL1, CFL2, CHGB, CKAP4, CKB, CLEC11A, CLIC1, CLIC4, CLSTN1, CLTC, CLU, CMPK1, CNDP2, CNP, COCH, COL12A1, COL15A1, COL18A1, COL19A1, COL1A2, COL22A1, COL2A1, COL4A2, COL5A2, COL5A3, COL6A1, COL6A3, COLGALT1, COPA, COPB1, COPB2, COPG1, COPS4, CORO1B, CORO1C, COTL1, CPA4, CPNE1, CPPED1, CPQ, CPVL, CPXM2, CRIM1, CRKL, CRTAP, CS, CSE1L, CSPG4, CSRP1, CST1, CST2, CST3, CSTA, CSTB, CTHRC1, CTNNA1, CTNNB1, CTNND1, CTSA, CTSB, CTSC, CTSD, CTSH, CTSL, CTSS, CTSZ, CTTN, CUTA, CXCL1, CXCL2, CYCS, CYRIB, DAG1, DARS1, DBI, DBNL, DCD, DDB1, DDOST, DDT, DDX1, DDX17, DDX39B, DDX3X, DDX5, DDX6, DHX15, DHX9, DKK3, DLD, DLST, DMBT1, DNAJA1, DNAJB1, DNAJB11, DNM1L, DPP3, DPP7, DPYSL2, DRG1, DSC1, DSG1, DSP, DSTN, DUT, DYNC1H1, DYNC1I2, DYNC1LI2, DYNLL1, DYNLRB1, ECM1, EEF1B2, EEF1D, EEF1E1, EEF1G, EEF2, EFEMP1, EFHD2, EFNA1, EFTUD2, EIF1, EIF2A, EIF2S1, EIF2S2, EIF2S3, EIF3A, EIF3C, EIF3E, EIF3F, EIF3H, EIF3I, EIF3J, EIF3K, EIF3L, EIF3M, EIF4A1, EIF4A3, EIF4B, EIF4G1, EIF4H, EIF5, EIF5A, EIF6, ELAVL1, ELOB, EMILIN1, EML2, ENO1, ENO2, ENPP2, EPB41L2, EPDR1, EPPK1, ERP29, ERP44, ESD, ETFB, EVPL, EZR, F10, FABP5, FAH, FAM20C, FAM3C, FARSA, FARSB, FASN, FAT1, FBL, FBN1, FEN1, FH, FKBP10, FKBP1A, FKBP4, FLII, FLNA, FLNB, FLRT3, FLT1, FN1, FSCN1, FST, FSTL1, FTH1, FUBP1, FUCA2, FUS, FXR1, G3BP1, G3BP2, G6PD, GALE, GALNT2, GANAB, GAPDH, GART, GBA1, GBE1, GDI1, GDI2, GFPT1, GFUS, GGCT, GGH, GIPC1, GLG1, GLO1, GLOD4, GLRX, GLRX3, GLUD1, GLUL, GM2A, GMFB, GMPPB, GMPR2, GMPS, GNAI2, GNAS, GNB1, GNB2, GNG12, GNPDA1, GNS, GOLM1, GOT1, GOT2, GPC1, GPI, GPNMB, GRB2, GRN, GSDMA, GSN, GSPT1, GSR, GSS, GSTO1, GSTP1, H1-2, H1-4, H2AC14, H2AZ2, H2BC13, H2BC26, H4C1, HAL, HAPLN1, HAPLN3, HARS1, HBA1, HDGF, HEXA, HEXB, HINT1, HK1, HMCN1, HMGA1, HMGB1, HMGB4, HNRNPA1, HNRNPA2B1, HNRNPA3, HNRNPAB, HNRNPC, HNRNPD, HNRNPDL, HNRNPF, HNRNPH1, HNRNPH2, HNRNPK, HNRNPL, HNRNPM, HNRNPR, HNRNPU, HP, HPCAL1, HPRT1, HSD17B10, HSD17B4, HSP90AA1, HSP90AB1, HSP90B1, HSPA13, HSPA1B, HSPA4, HSPA5, HSPA8, HSPA9, HSPB1, HSPD1, HSPE1, HSPG2, HSPH1, HTRA1, HYOU1, ICAM1, IDE, IDH1, IGF2BP2, IGF2R, IGFBP2, IGFBP3, IGFBP4, IGFBP5, IGFBP6, IGFBP7, IGSF8, IL1RAP, IL6, ILF2, ILF3, IMPA1, IMPDH2, INHBA, IPO4, IPO5, IPO7, IQGAP1, ITGA3, ITGA6, ITGAV, ITGB1, ITGB3, ITIH5, ITM2B, JAG1, JCHAIN, JUP, KARS1, KCNH8, KHSRP, KIF23, KIF5B, KPNA2, KPNB1, KPRP, KRT6B, L1CAM, LACRT, LAMA1, LAMA2, LAMA4, LAMB1, LAMB2, LAMC1, LAMP1, LAMP2, LAP3, LARS1, LASP1, LCN1, LCN2, LCP1, LDHA, LDHB, LDLR, LEPR, LGALS1, LGALS3, LGALS3BP, LGALS7, LGMN, LIF, LIMA1, LMAN2, LMNA, LOX, LOXL2, LOXL4, LRPAP1, LRRC59, LTBP3, LTF, LUC7L2, LYZ, MAGEA4, MAN2B1, MANF, MAP4, MAPK1, MAPRE1, MAT2A, MAT2B, MATN2, MCAM, MDH1, MDH2, ME1, MELTF, MESD, MET, MFGE8, MIA, MIF, MINPP1, MMP14, MMP2, MMP8, MSN, MTAP, MTHFD1, MTPN, MVP, MYDGF, MYH1, MYH10, MYH14, MYH9, MYL12A, MYL6, NACA, NAMPT, NAP1L1, NAPA, NARS1, NASP, NCAM1, NDRG1, NEFL, NENF, NEO1, NES, NEU1, NGFR, NIBAN2, NID1, NIT2, NME2, NONO, NPC2, NPEPPS, NPLOC4, NPM1, NPTX1, NPTX2, NQO1, NQO2, NRCAM, NRP1, NRP2, NSFL1C, NT5E, NUCB1, NUCB2, NUCLEOLIN, NUDC, NUDT21, NUDT5, NUTF2, OLA1, OLFML2A, OLFML3, ORM1, OTUB1, OXSR1, P3H1, P4HA1, P4HA2, P4HB, PA2G4, PABPC1, PAFAH1B1, PAFAH1B2, PAFAH1B3, PAGE5, PAICS, PAM, PARK7, PARP1, PCBP1, PCBP2, PCDH1, PCDH7, PCMT1, PCNA, PCNP, PCOLCE, PCOLCE2, PDAP1, PDCD6, PDCD6IP, PDIA3, PDIA4, PDIA6, PEA15, PEBP1, PEPD, PFAS, PFDN2, PFDN5, PFDN6, PFKP, PFN1, PFN2, PGAM1, PGD, PGK1, PGLS, PGM1, PGM2, PGM3, PHB1, PHB2, PHGDH, PI15, PI3, PIGR, PIP, PIR, PITPNB, PKM, PKP1, PLAT, PLAUR, PLBD2, PLD3, PLEC, PLIN3, PLOD1, PLOD2, PLOD3, PLP1, PLS3, PLTP, PNP, POF1B, POFUT1, PPA1, PPIA, PPIB, PPID, PPIH, PPME1, PPP1CA, PPP1CB, PPP1CC, PPP2CA, PPP2R1A, PPT1, PRDX1, PRDX2, PRDX3, PRDX4, PRDX5, PRDX6, PREP, PRKAR1A, PRKCSH, PRKDC, PRMT1, PRMT5, PRNP, PROCR, PROS1, PRPF19, PRPS2, PRR4, PRSS23, PSAP, PSAT1, PSMA1, PSMA2, PSMA3, PSMA4, PSMA5, PSMA6, PSMA7, PSMB1, PSMB2, PSMB3, PSMB5, PSMB6, PSMB7, PSMC1, PSMC2, PSMC3, PSMC4, PSMC5, PSMC6, PSMD1, PSMD11, PSMD12, PSMD13, PSMD14, PSMD2, PSMD3, PSMD4, PSMD8, PSME1, PSME2, PSME3, PTBP1, PTGES3, PTGFRN, PTPRZ1, PTX3, PVR, PXDN, PXN, PYCARD, PYGB, PYGL, QDPR, QPCT, QSOX1, RAB10, RAB11A, RAB13, RAB1A, RAB5C, RAB7A, RAC1, RACGAP1, RACK1, RAD23B, RAN, RANBP1, RANGAP1, RAP1A, RAP1B, RARS1, RBBP7, RBM3, RBMX, RCC1, RCC2, RCN1, RCN2, RCN3, RDX, RHOA, RHOC, RNASE1, RNH1, RNPEP, ROBO1, ROCK2, RPL10, RPL10A, RPL11, RPL12, RPL13, RPL13A, RPL14, RPL15, RPL17, RPL18, RPL18A, RPL21, RPL22, RPL23, RPL23A, RPL24, RPL26L1, RPL27, RPL27A, RPL3, RPL30, RPL32, RPL34, RPL35A, RPL36, RPL38, RPL4, RPL5, RPL6, RPL7, RPL7A, RPL8, RPL9, RPLP0, RPLP2, RPN1, RPS10, RPS11, RPS12, RPS13, RPS14, RPS15, RPS15A, RPS16, RPS18, RPS19, RPS2, RPS20, RPS21, RPS24, RPS25, RPS27A, RPS28, RPS3, RPS3A, RPS4X, RPS5, RPS7, RPS8, RPS9, RPSA, RRBP1, RTCB, RTN4, RUVBL1, RUVBL2, S100A11, S100A13, S100A16, S100A4, S100A7, S100A7A, S100A8, S100A9, S100B, SAA1, SBDS, SBSN, SCGB1D2, SCRN1, SDC4, SDCBP, SDF4, SEC22B, SEC23A, SEMA3B, SEMA5A, SEMA7A, SERBP1, SERPINA3, SERPINA5, SERPINB1, SERPINB12, SERPINB3, SERPINB4, SERPINB5, SERPINB6, SERPINB7, SERPINE1, SERPINE2, SERPINH1, SET, SF3B2, SF3B3, SFN, SFPQ, SFRP1, SGTA, SH3BGRL, SH3BGRL3, SKP1, SLC16A1, SLC1A4, SLC1A5, SLC25A3, SLC25A5, SLC25A6, SLC26A2, SLC2A1, SLC3A2, SLC7A5, SMS, SNAP23, SND1, SNRNP200, SNRPB, SNRPD1, SNRPD3, SNRPG, SNX3, SNX5, SOD1, SOD2, SOD3, SORD, SPAG9, SPARC, SPOCK1, SPON2, SPP1, SPRR1A, SPRR2B, SPRR2E, SPTAN1, SPTBN1, SQOR, SRI, SRM, SRPX, SRRT, SRSF1, SRSF2, SRSF3, SRSF6, SRSF7, SSB, SSR4, ST13, STC1, STC2, STIP1, STK24, STMN1, STOM, STRAP, STXBP1, SUB1, SUMF2, SUPT16H, SYNCRIP, TAGLN2, TALDO1, TARS1, TBC1D15, TBCA, TCP1, TES, TF, TFPI2, TFRC, TGFBI, TGM2, TGM3, THBS1, THBS2, TIMP1, TIMP2, TIMP3, TINAGL1, TKT, TLN1, TMED10, TNC, TNFAIP6, TNFRSF11B, TOP2B, TPD52, TPD52L2, TPI1, TPM3, TPM4, TPP1, TPT1, TRA2B, TRIM28, TSN, TTLL12, TTN, TUBA1C, TUBA4A, TUBB, TUBB2A, TUBB3, TUBB4B, TUBB6, TUBB8, TUFM, TWF2, TXN, TXNDC12, TXNDC17, TXNDC5, TXNL1, TXNRD1, TYMP, U2AF2, UACA, UBA1, UBA2, UBA3, UBE2L3, UBE2M, UBE2N, UBE2NL, UBE2V1, UBE2V2, UCHL1, UFD1, UGDH, UGGT1, UGP2, UPP1, UROD, USO1, USP14, USP5, VARS1, VASN, VASP, VAT1, VBP1, VCAN, VCL, VCP, VDAC1, VDAC2, VGF, VIM, VNN2, VPS35, VTA1, VWA1, WARS1, WDR1, WFDC2, XIRP2, XRCC5, XRCC6, YARS1, YBX1, YWHAB, YWHAE, YWHAG, YWHAH, YWHAQ, YWHAZ, ZG16B, ZYX
